Gene lists read by software from the paper's tables and supplementary files (Rummagene). Names were converted to human gene symbols, whatever the organism studied; row order is not kept.

Genes (20): ARC ATF3 BTG2 CCL3 CCN1 DNAJA4 DUSP5 EGR1 EGR2 GEM HES4 HSPA4L HSPB1 IL6 MCL1 NPAS4 NR4A1 RGS2 RGS3 RRAD
Column: ACN3-6-1681.nxml--Gene_symbol
Caption: for further analysis and was called “S3 max blood” and “S2 max blood” (Table **1**)  Highly differentiated genes in ischemic brain and blood samples S3 and S2HSPA1BLOC720054 (heat shock 70 kDa protein 1)NPAS4LOC718890 (DNAJB1)ATF3HSPB1RRADNR4A1CYR61C‐FOSGADD45GRGS3LOC714407ARCPTGS2RGS2CCL3BAG3HSPA4LEGR2ADMTM4SF1EGR1DUSP1BTG2LOC715456HMOX1highly similar to human LDLR [CN641580]DNAJA4MCL1LOC720001GADD45BIL6ADFPHES4DUSP5GEMLOC717581 (similar to G0S2)

Genes (42): ADM ARC ARRDC3 ATF3 BAG3 BTG2 CCL3 CCN1 CDKN1A CSRNP1 DNAJA4 DUSP1 DUSP5 EGR1 EGR2 FOS GADD45B GADD45G GEM HES4 HMOX1 HSPA1B HSPA4L HSPB1 HSPD1 HSPH1 IL6 MCL1 NPAS4 PLIN2 PTGS2 RGS1 RGS16 RGS2 RRAD TENT5A TM4SF1 TNFRSF12A TRIB1 TTR ZC3H12A ZFAND2A
Column: ACN3-6-1681-s001.docx-0-Gene_symbol
Caption: at T0. The results were corrected for multiple testing using the Benjamini–Hochberg method (Tables **S1**)  Table S1. Top 50 differentially expressed genes in the brain (pooled analysis: S3 + S2). Table S2. Top 50 differentially expressed genes in the blood (pooled analysis). Table S3. Physiological parameters of operated animals  Click here for additional data file

Genes (48): ADGRG3 ALOX5 ALOX5AP ALPL ANKRD22 ARG2 BCL2A1 CA4 CCDC134 CD177 CLEC4A COL16A1 DYSF ENTPD3 FAM89A FCAR FPR2 GAS6 GCA GPR84 GYG1 IL18RAP IL1RN LCN2 MARCKS MMP8 MS4A6E OSM PFKFB3 PLAUR PLSCR1 PROK2 PTGS2 PTX3 PYGL RETN RIPOR1 S100A12 S100A8 S100A9 S100P TFDP1 TG THBD TMEM120A TRPM2 VNN1 VNN2
Column: ACN3-6-1681-s001.docx-1-Gene_symbol

Paper: PMC6764628
